Paper: PMC13810456
Gene lists read by software from the paper's tables and supplementary files (Rummagene). Names were converted to human gene symbols, whatever the organism studied; row order is not kept.

Column: v1.xml-Table_1-Enzyme
Genes (6): GALC, GLA, GAA, IDUA, A1BG, SMPD1
